Paper: PMC12238561 (part 6 of 17)
Source: Rummagene, which extracts columns of genes from supplementary tables. Genes are given as human symbols even where the study used another organism, and not in the table's order.

Column: 42003_2025_8460_MOESM2_ESM.xlsx-IDs_S11_SFD_C2_3h-Unnamed_5
Genes (1358): AARS1, ABAT, ABCE1, ABCF1, ABHD10, ABHD14B, ACAA1, ACAA2, ACAD9, ACADM, ACADS, ACADSB, ACADVL, ACAT1, ACAT2, ACBD3, ACBD5, ACIN1, ACLY, ACO1, ACO2, ACOX1, ACSL1, ACSL3, ACSL4, ACSL5, ACSS2, ACTB, ACTN1, ACTN4, ACTR1B, ACTR3, ACY1, ACY3, ADAM9, ADD1, ADD3, ADH1C, ADH5, AFDN, AFG3L2, AGFG1, AGMAT, AGPS, AGR2, AHCY, AHCYL2, AHNAK, AHSA1, AIFM1, AIMP1, AIMP2, AK1, AK2, AK3, AK4, AKR1A1, AKR1B10, AKR1C3, AKR7A2, AKR7A3, ALB, ALDH18A1, ALDH1A1, ALDH2, ALDH3A1, ALDH3A2, ALDH7A1, ALDH9A1, ALDOA, ALDOB, ALDOC, ALYREF, AMY2A, ANKS4B, ANP32A, ANP32B, ANPEP, ANXA1, ANXA10, ANXA11, ANXA13, ANXA2, ANXA3, ANXA4, ANXA5, ANXA7, AP1B1, AP1G1, AP2A1, AP2M1, AP3B1, APEH, APEX1, APMAP, APOA4, ARCN1, ARF4, ARF5, ARFIP1, ARHGAP1, ARHGAP17, ARHGAP18, ARHGDIA, ARL6IP5, ARL8B, ARPC1B, ARPC2, ARPC4, ARPC5, ARRB1, ASL, ASS1, ATAD3A, ATIC, ATOX1, ATP1A1, ATP1B1, ATP1B3, ATP2A2, ATP2B4, ATP5F1A, ATP5F1B, ATP5F1C, ATP5F1D, ATP5MG, ATP5PB, ATP5PD, ATP5PF, ATP5PO, ATP6V1A, ATP6V1B2, ATP6V1C1, ATP6V1E1, ATRN, ATXN2L, BAG6, BAX, BAZ1B, BCAP31, BCAS1, BCKDHA, BCKDK, BDH1, BID, BLVRB, BPNT1, BRI3BP, BROX, BSG, BUB3, BZW1, BZW2, C1orf116, CA2, CA9, CACYBP, CAD, CALM1, CALML4, CALR, CALU, CAMK2D, CAND1, CANX, CAP1, CAPG, CAPN1, CAPN2, CAPNS1, CAPRIN1, CAPZA1, CAPZA2, CAPZB, CARMIL1, CARS1, CASK, CAST, CAT, CBR1, CBX5, CC2D1A, CC2D2A, CCAR1, CCAR2, CCDC47, CCT2, CCT3, CCT4, CCT5, CCT6A, CCT7, CCT8, CD2AP, CD47, CD59, CD63, CDC37, CDC42, CDC42BPB, CDH1, CDH17, CDHR2, CDK5RAP3, CDKN2AIP, CDV3, CERT1, CES2, CFL1, CGN, CHCHD3, CHCHD4, CHD4, CHGA, CHMP4B, CHMP5, CIAPIN1, CKAP4, CKMT1B, CLCA1, CLIC1, CLIC4, CLINT1, CLMN, CLPX, CLTA, CLTB, CLTC, CMAS, CMBL, CMPK1, CNDP2, CNN2, CNN3, CNOT12, CNP, CNPY2, CNPY3, COG4, COL17A1, COLGALT1, COMT, COPA, COPB1, COPB2, COPE, COPG1, COPS3, COPS4, COPZ1, COQ6, COQ9, CORO1B, CORO1C, COTL1, COX4I1, COX5A, COX5B, COX6C, COXFA4L3, CPNE1, CPNE3, CPOX, CPS1, CPSF7, CPT1A, CPT2, CRYBG2, CRYL1, CRYZ, CS, CSDE1, CSE1L, CSNK2B, CSRP1, CSTB, CTBP1, CTNNA1, CTNNB1, CTNND1, CTPS2, CTSA, CTSB, CTSD, CTSZ, CTTN, CUL4B, CYB5A, CYB5B, CYB5R3, CYBRD1, CYCS, CYFIP2, CYP2S1, CYP4F3, CYP51A1, DAP3, DARS1, DBI, DBNL, DCPS, DCTD, DCTN1, DCTN2, DCTN3, DDAH1, DDB1, DDC, DDOST, DDX1, DDX17, DDX21, DDX39B, DDX3X, DDX46, DDX5, DDX6, DECR1, DEK, DHCR7, DHRS4, DHRS7, DHX15, DHX9, DIABLO, DIAPH1, DKC1, DLAT, DLD, DLG1, DLST, DMBT1, DNAH8, DNAJB1, DNAJC10, DNAJC3, DNM1L, DNM2, DPM3, DPP3, DPP4, DPYSL2, DSG2, DSP, DST, DSTN, DUSP3, DYNC1H1, DYNC1I2, ECH1, ECHS1, EEA1, EEF1A1, EEF1B2, EEF1D, EEF1G, EEF2, EFHD2, EFTUD2, EHD1, EHHADH, EIF1AX, EIF2A, EIF2S1, EIF2S2, EIF2S3, EIF3A, EIF3B, EIF3CL, EIF3E, EIF3G, EIF3H, EIF3I, EIF3J, EIF3L, EIF4A1, EIF4A2, EIF4A3, EIF4B, EIF4G1, EIF4G2, EIF4H, EIF5A, EIF6, ELAVL1, ELOB, EMD, EML4, ENO1, ENSA, EPB41L2, EPB41L3, EPCAM, EPHX2, EPPK1, EPRS1, EPS15, EPS8L2, EPS8L3, ERAP1, ERGIC1, ERO1A, ERP29, ERP44, ESD, ESYT1, ETFA, ETFB, ETHE1, EWSR1, EXOSC6, EZR, F11R, FABP1, FABP2, FABP5, FADS2, FAM120A, FAM3C, FARSA, FARSB, FASN, FBL, FBP1, FCGBP, FDFT1, FDPS, FDX1, FDXR, FH, FHL2, FKBP3, FKBP4, FKBP9, FLII, FLNA, FLNB, FLOT1, FN3K, FSCN1, FUBP1, G3BP1, G6PD, GAK, GALE, GALK1, GALNT7, GANAB, GAPDH, GARS1, GART, GATM, GBA3, GCLC, GCN1, GDA, GDI2, GFPT1, GFUS, GGCT, GIPC1, GLB1, GLG1, GLOD4, GLRX, GLS, GLUD1, GMDS, GMPPB, GMPR2, GNA11, GNAI3, GNB1, GOLGA2, GOLGB1, GOLM1, GOT1, GOT2, GPA33, GPD1L, GPD2, GPHN, GPI, GPS1, GPX2, GPX4, GRHPR, GRPEL1, GSN, GSPT1, GSR, GSS, GSTA1, GSTK1, GSTM2, GSTM3, GSTO1, GSTP1, GTF2I, H1-0, H1-3, H1-5, H2AZ1, H2BC18, H3C12, H4C16, HADHA, HADHB, HARS1, HDGF, HDHD5, HDLBP, HEBP1, HEBP2, HEXA, HEXB, HIBADH, HIBCH, HID1, HINT1, HINT2, HIP1R, HK2, HKDC1, HLA-DRA, HLA-DRB1, HMGA1, HMGB1, HMGB2, HMGCL, HMGCS1, HMGCS2, HMGN1, HMOX1, HMOX2, HNMT, HNRNPA0, HNRNPA1, HNRNPA2B1, HNRNPA3, HNRNPC, HNRNPD, HNRNPDL, HNRNPF, HNRNPH1, HNRNPH3, HNRNPK, HNRNPL, HNRNPM, HNRNPR, HNRNPU, HNRNPUL1, HNRNPUL2, HP1BP3, HPGD, HPRT1, HS1BP3, HSD17B10, HSD17B11, HSD17B12, HSD17B2, HSD17B4, HSDL2, HSP90AA1, HSP90AB1, HSP90B1, HSPA1A, HSPA4, HSPA5, HSPA8, HSPA9, HSPB1, HSPD1, HSPE1, HSPH1, HTRA1, HUWE1, HYOU1, IARS1, IARS2, IDH1, IDH2, IDH3A, IDH3B, IDH3G, IDI1, IGF2BP2, IGF2BP3, IGF2R, IGFBP2, ILF2, ILF3, IMMT, IMPDH2, INF2, IPO4, IPO5, IQGAP1, IQGAP2, IRF2BP2, IST1, ITGA6, ITGB1, ITGB4, ITLN1, ITPR3, IVD, JPT1, JUP, KARS1, KHSRP, KIF13B, KIF4B, KIF5B, KLC4, KPNB1, KRT1, KRT10, KRT14, KRT18, KRT19, KRT2, KRT20, KRT7, KRT8, KRT9, KTN1, LACTB2, LAD1, LAMP1, LAP3, LARP1, LARS1, LASP1, LBR, LDHA, LDHB, LETM1, LGALS3, LGALS3BP, LGALS4, LIMA1, LIN7C, LLGL2, LMAN1, LMNA, LMNB1, LMNB2, LMO7, LMTK2, LOC102724023, LONP1, LPP, LRBA, LRP1, LRPAP1, LRPPRC, LRRC59, LRRFIP1, LSM4, LSM6, LSM7, LSR, LSS, LTA4H, LUC7L2, LYAR, LYPLA1, LYRM7, LYZ, MACF1, MACROH2A1, MANF, MAOA, MAOB, MAP2K1, MAP2K2, MAP2K3, MAP4, MAPK1, MAPRE1, MARCKS, MARCKSL1, MARK2, MAT2B, MATR3, MAVS, MBOAT7, MCCC1, MCCC2, MCTS2, MCU, MDH1, MDH2, MDK, ME1, MESD, MIF, MISP, MLEC, MMS19, MMUT, MOB1B, MOGS, MRPL11, MRPL49, MRTO4, MT-CO2, MTA2, MTAP, MTCH2, MTDH, MTHFD1, MTTP, MTX1, MUC1, MUC13, MUC17, MUC2, MUC6, MVP, MYCBP, MYDGF, MYH14, MYH9, MYL1, MYL12B, MYL6, MYO15B, MYO18A, MYO1A, MYO1C, MYO1D, MYO6, MYO7B, MYOF, NAA15, NAA25, NAGK, NAMPT, NAP1L4, NAPRT, NARS1, NASP, NCBP1, NCEH1, NCKAP1, NCLN, NDRG1, NDUFA13, NDUFA5, NDUFA7, NDUFB10, NDUFB5, NDUFC2, NDUFS1, NDUFS2, NDUFV1, NENF, NFKB1, NFU1, NHERF1, NHSL3, NIBAN2, NIPSNAP1, NIT2, NME1, NMI, NMT1, NNT, NOMO3, NONO, NOP56, NPC1, NPC2, NPEPPS, NPM1, NPTN, NQO1, NSDHL, NSF, NSFL1C, NT5C3A, NUCB1, NUCLEOLIN, NUDC, NUMA1, NUMB, NUP93, NUP98, NUTF2, OAT, OCLN, OGDH, OLFM4, OSBP, OSGEP, OTC, OTUB1, OXCT1, P4HA1, P4HA2, P4HB, PA2G4, PABPC1, PACSIN2, PAFAH1B1, PAICS, PAK1, PAK2, PALLD, PARK7, PARP1, PARP4, PAWR, PBDC1, PCBP1, PCBP2, PCCA, PCK1, PCK2, PCMT1, PCNA, PCNP, PCYOX1, PCYT1A, PCYT2, PDAP1, PDCD4, PDCD6, PDCD6IP, PDHA1, PDHB, PDIA3, PDIA4, PDIA5, PDIA6, PDLIM1, PDLIM2, PDLIM5, PDXDC1, PEBP1, PEPD, PEX11B, PFDN1, PFKFB2, PFKL, PFKP, PFN1, PGAM1, PGD, PGK1, PGM1, PGM2, PGM3, PGRMC1, PGRMC2, PHB1, PHB2, PHGDH, PICALM, PIGR, PITPNB, PITRM1, PKM, PKP2, PKP3, PLBD1, PLBD2, PLCB3, PLEC, PLIN3, PLOD2, PLOD3, PLPBP, PLS1, PLS3, PLXNB2, PML, PMM2, PMPCA, PMPCB, PNN, PNP, POF1B, POR, PPA1, PPA2, PPCS, PPIA, PPIB, PPIL1, PPL, PPM1A, PPP1CC, PPP1R12C, PPP1R2, PPP1R7, PPP2CB, PPP2R1A, PPP2R2A, PPP3CA, PRDX1, PRDX2, PRDX3, PRDX4, PRDX5, PRDX6, PREP, PRKAR2A, PRKCSH, PRKDC, PRMT5, PRPF19, PRPF6, PRPF8, PRPS1, PRR15, PRRC2C, PRXL2A, PRXL2B, PSAP, PSAT1, PSMA1, PSMA2, PSMA3, PSMA4, PSMA5, PSMA6, PSMA7, PSMB1, PSMB4, PSMB6, PSMB7, PSMB8, PSMC1, PSMC2, PSMC3, PSMC4, PSMC5, PSMC6, PSMD1, PSMD10, PSMD11, PSMD13, PSMD14, PSMD2, PSMD3, PSMD4, PSMD6, PSME1, PSME2, PSPC1, PTBP1, PTCD3, PTER, PTGR1, PTP4A1, PTPRF, PXN, PYCARD, PYCR1, PYGB, PYGL, QARS1, QDPR, RAB10, RAB11A, RAB1B, RAB21, RAB25, RAB27B, RAB2A, RAB3D, RAB6A, RAB7A, RAC1, RACK1, RAD23B, RAD50, RALB, RALY, RAN, RANBP1, RANBP2, RANGAP1, RAP1B, RAPH1, RARS1, RBBP7, RBM14, RBM25, RBM4, RBM47, RBM8A, RBMX, RBP2, RCC2, RCN1, RDH11, REEP6, RETSAT, RHOC, RHOF, RNASE1, RNASET2, RNH1, RNMT, RNPEP, ROCK2, RPIA, RPL10, RPL10A, RPL11, RPL12, RPL13, RPL13A, RPL14, RPL17, RPL18, RPL18A, RPL19, RPL21, RPL22, RPL23A, RPL24, RPL26, RPL27, RPL27A, RPL28, RPL29, RPL3, RPL30, RPL31, RPL32, RPL35, RPL35A, RPL36, RPL36AL, RPL37A, RPL38, RPL4, RPL5, RPL6, RPL7, RPL7A, RPL8, RPLP0, RPLP2, RPN1, RPN2, RPS10, RPS11, RPS12, RPS13, RPS14, RPS15A, RPS16, RPS17, RPS18, RPS19, RPS2, RPS20, RPS21, RPS23, RPS25, RPS26, RPS27L, RPS3, RPS3A, RPS4X, RPS5, RPS6, RPS6KA1, RPS8, RPS9, RRBP1, RSL1D1, RTCB, RTN4, RTRAF, RUVBL1, RUVBL2, S100A10, S100A11, S100A14, S100A4, S100A6, SACK1H, SAE1, SAFB, SAR1B, SARNP, SARS1, SBDS, SCARB2, SCD, SCFD1, SCP2, SCRN1, SDF4, SDHA, SDHB, SEC13, SEC22B, SEC23A, SEC23B, SEC23IP, SEC24C, SEC31A, SEC61A1, SEC61B, SELENBP1, SEPTIN11, SEPTIN2, SEPTIN7, SEPTIN9, SERBP1, SERPINB1, SERPINB5, SERPINB6, SERPINB9, SERPINH1, SET, SF3A1, SF3A3, SF3B1, SF3B2, SF3B3, SFN, SFPQ, SFXN1, SFXN3, SGPL1, SH3BGRL3, SH3GL1, SH3GLB1, SHMT1, SHMT2, SHPK, SHROOM3, SHTN1, SI, SIAE, SKP1, SLC12A2, SLC16A3, SLC25A1, SLC25A10, SLC25A13, SLC25A24, SLC25A3, SLC25A5, SLC3A2, SLC5A1, SLC67A1, SLC6A8, SLC7A5, SLK, SMC1A, SMC3, SMIM24, SND1, SNRNP200, SNRNP70, SNRPB2, SNRPD2, SNRPD3, SNRPN, SNX1, SNX12, SNX2, SNX6, SOD1, SON, SORD, SPAG9, SPCS2, SPINT1, SPTAN1, SPTBN1, SQOR, SRC, SRI, SRP14, SRP68, SRP72, SRRT, SRSF1, SRSF2, SRSF3, SRSF6, SRSF7, SRSF9, SSB, SSBP1, SSR1, ST13, ST14, STARD10, STAT1, STIP1, STK26, STK39, STMN1, STOML2, STX7, STXBP2, SUB1, SUCLA2, SUCLG1, SUCLG2, SUGT1, SULT1A3, SULT1C2, SUPT16H, SURF4, SYNCRIP, SYNJ2BP, TACSTD2, TAF15, TAGLN2, TALDO1, TARDBP, TARS1, TBC1D8B, TBCA, TBL2, TCEA1, TCERG1, TCOF1, TCP1, TECR, TES, TF, TFF1, TFF2, TFRC, THEM6, TIMCC, TIMM44, TJP1, TJP2, TKFC, TKT, TLN1, TM9SF2, TM9SF3, TMCO1, TMED10, TMED9, TMOD3, TMPO, TMX1, TOM1, TOP1, TOR1AIP2, TP53I11, TP53I3, TPD52, TPD52L2, TPI1, TPM1, TPM3, TPM4, TPP2, TPR, TRA2B, TRAP1, TRIM25, TRIM28, TRIR, TSC22D1, TSFM, TSG101, TSPAN8, TST, TTC38, TTLL12, TUBA1A, TUBA4A, TUBB4B, TUFM, TWF1, TWF2, TXN, TXNDC5, TXNL1, TXNRD1, UBA1, UBA6, UBAP2L, UBE2K, UBE2L3, UBE2N, UBE2V2, UBR4, UBXN1, UBXN4, UFL1, UGDH, UGGT1, UGP2, UGT1A1, UGT2B17, UMPS, UPF1, UQCRC1, UQCRC2, UQCRFS1, UQCRH, USH1C, USO1, USP14, USP5, USP7, USP9X, VAMP8, VAPB, VARS1, VASP, VAT1, VBP1, VCL, VCP, VDAC1, VDAC2, VDAC3, VIL1, VILL, VNN1, VPS26A, VPS28, VPS29, VPS35, VPS4B, VSNL1, VWA5A, WASF2, WASL, WDR1, XPNPEP1, XPO1, XPO7, XRCC5, XRCC6, YARS1, YBX1, YES1, YKT6, YWHAB, YWHAE, YWHAH, YWHAQ, YWHAZ, ZFR, ZG16, ZYX

Column: 42003_2025_8460_MOESM2_ESM.xlsx-IDs_S12_LF_C1_8h-Unnamed_5
Genes (1518): AACS, AARS1, ABAT, ABCB7, ABCD3, ABCE1, ABCF1, ABHD10, ABHD11, ABHD14B, ACAA1, ACAA2, ACACA, ACAD9, ACADM, ACADS, ACADSB, ACADVL, ACAT1, ACAT2, ACBD3, ACBD5, ACIN1, ACLY, ACO1, ACO2, ACOT2, ACOX1, ACP1, ACSF2, ACSL1, ACSL3, ACSL4, ACSL5, ACSS1, ACSS2, ACTB, ACTN1, ACTN4, ACTR1B, ACTR2, ACTR3, ACY1, ACY3, ADA, ADAM10, ADAM9, ADD1, ADD3, ADH1C, ADH5, ADI1, AFG3L2, AGFG1, AGMAT, AGPS, AGR2, AGRN, AHCY, AHCYL1, AHNAK, AHNAK2, AHSA1, AIFM1, AIMP1, AK1, AK2, AK3, AK4, AKR1A1, AKR1B10, AKR1C3, AKR7A2, AKR7A3, ALB, ALDH18A1, ALDH1A1, ALDH1B1, ALDH2, ALDH3A1, ALDH3A2, ALDH6A1, ALDH7A1, ALDH9A1, ALDOA, ALDOB, ALDOC, ANKFY1, ANP32A, ANPEP, ANXA1, ANXA10, ANXA11, ANXA13, ANXA2, ANXA3, ANXA4, ANXA5, ANXA7, AP1B1, AP1G1, AP1M2, AP2A2, AP2M1, AP3B1, APEH, APEX1, API5, APMAP, APOA4, APOL2, APP, APRT, ARCN1, ARF3, ARF4, ARFGAP2, ARFGAP3, ARFIP1, ARHGAP1, ARHGAP18, ARHGDIA, ARHGEF10L, ARL1, ARL8B, ARPC1B, ARPC2, ARPC3, ARPC4, ARPC5, ARRB1, ASAP2, ASL, ASNS, ASPH, ASS1, ATAD3A, ATIC, ATL3, ATP13A1, ATP1A1, ATP1B1, ATP1B3, ATP2A2, ATP2B1, ATP5F1A, ATP5F1B, ATP5F1C, ATP5F1D, ATP5ME, ATP5MG, ATP5PB, ATP5PD, ATP5PF, ATP5PO, ATP6V1A, ATP6V1B2, ATP6V1C1, ATP6V1E1, AUH, B2M, BAG6, BAX, BCAP31, BCAR1, BCAS1, BCAT2, BCL2L14, BCL2L15, BDH1, BLVRB, BPNT1, BROX, BSG, BTF3, BUB3, BZW1, BZW2, C1QBP, C1orf116, CA2, CAB39, CACNA1A, CACYBP, CALM1, CALML4, CALR, CALU, CAMK2D, CAND1, CANX, CAP1, CAPG, CAPN1, CAPN2, CAPNS1, CAPRIN1, CAPZA1, CAPZA2, CAPZB, CARMIL1, CARS1, CASK, CASP1, CASP3, CASP6, CAT, CBR1, CC2D1A, CCAR2, CCDC47, CCDC6, CCT2, CCT3, CCT4, CCT5, CCT6A, CCT7, CCT8, CD2AP, CD44, CD63, CD9, CDC50A, CDH1, CDH17, CDHR2, CDHR5, CDK5RAP3, CDKN2AIP, CDV3, CES2, CFL1, CGN, CHCHD3, CHCHD4, CHGA, CHMP1A, CHMP2A, CHMP2B, CHMP4B, CIB1, CKAP4, CKMT1B, CLCA1, CLDN3, CLIC1, CLINT1, CLPB, CLPP, CLTA, CLTB, CLTC, CMAS, CMBL, CMPK1, CNDP2, CNN2, CNN3, CNOT1, CNOT12, CNP, CNPY2, COA6, COASY, COG4, COG5, COL17A1, COMT, COPA, COPB1, COPB2, COPE, COPG1, COPS3, COPS4, COQ6, COQ9, CORO1B, CORO1C, CORO7, COTL1, COX4I1, COX5A, COX5B, COX6C, CPD, CPNE1, CPNE3, CPOX, CPS1, CPSF6, CPT1A, CPT2, CRACD, CRAT, CRK, CRYBG1, CRYBG2, CRYL1, CRYZ, CS, CSDE1, CSE1L, CSRP1, CSTB, CSTF2, CTNNA1, CTNNA2, CTNNB1, CTNND1, CTSA, CTSB, CTSD, CTSE, CTSH, CTSS, CTSZ, CTTN, CUL3, CXADR, CYB5A, CYB5B, CYB5R3, CYBA, CYBRD1, CYC1, CYCS, CYP2S1, CYP51A1, DAD1, DARS1, DBI, DBNL, DCPS, DCTN1, DCTN2, DCTN3, DDAH1, DDB1, DDOST, DDRGK1, DDX1, DDX17, DDX21, DDX39B, DDX3X, DDX46, DDX5, DECR1, DEK, DGAT1, DGKA, DHCR7, DHRS11, DHRS4, DHRS7, DHX15, DHX9, DIABLO, DIAPH1, DKC1, DLAT, DLD, DLST, DMBT1, DNAH6, DNAJA2, DNAJB1, DNAJB11, DNAJC10, DNAJC3, DNAJC9, DNM1L, DNM2, DOP1B, DPM3, DPP3, DPP4, DPYSL2, DRG1, DSC2, DSG2, DSP, DST, DSTN, DTYMK, DUSP3, DYNC1H1, DYNC1I2, DYNC1LI1, DYNC1LI2, DYNLL1, ECHS1, ECI2, ECPAS, EDC4, EEF1A1, EEF1B2, EEF1D, EEF1G, EEF2, EFHD2, EFTUD2, EHD1, EHHADH, EIF1AX, EIF2S1, EIF2S2, EIF2S3, EIF3A, EIF3B, EIF3CL, EIF3E, EIF3H, EIF3I, EIF3J, EIF3L, EIF4A1, EIF4A2, EIF4A3, EIF4B, EIF4G1, EIF4G2, EIF4H, EIF5A, EIF6, ELAVL1, ELOB, EMD, EML4, ENO1, ENO2, ENOPH1, ENSA, EPB41L2, EPB41L3, EPCAM, EPHX1, EPHX2, EPPK1, EPRS1, EPS8, EPS8L2, EPS8L3, ERAP1, ERGIC1, ERH, ERLIN2, ERO1A, ERP29, ERP44, ESD, ESYT1, ESYT2, ETFA, ETFB, ETHE1, EVPL, EWSR1, EXOC4, EZR, F11R, FABP1, FABP2, FABP5, FAM114A1, FAM120A, FARSA, FARSB, FASN, FASTKD4, FBL, FBLIM1, FBP1, FBXO2, FCGBP, FDFT1, FDPS, FDX1, FDXR, FECH, FH, FHL2, FKBP1A, FKBP2, FKBP3, FKBP4, FLII, FLNA, FLNB, FLOT1, FMNL2, FN3K, FN3KRP, FUBP1, FUBP3, FUCA1, FUS, FUT2, FXR1, G3BP1, G6PD, GALE, GALM, GALNT7, GANAB, GAPDH, GARS1, GART, GATM, GBA1, GBA3, GBE1, GBP2, GCLC, GCN1, GDA, GDI1, GDI2, GDPD3, GET3, GFPT1, GGCT, GGT1, GHITM, GLG1, GLO1, GLOD4, GLRX, GLRX3, GLS, GLUD1, GMDS, GMPPB, GNA11, GNA13, GNAI3, GNB2, GNPDA1, GOLGA2, GOLGB1, GOLM1, GORASP2, GOT1, GOT2, GPA33, GPD1L, GPD2, GPI, GPRC5A, GPX2, GPX4, GRB2, GRHPR, GRN, GRPEL1, GRSF1, GSDMB, GSN, GSPT1, GSR, GSTA1, GSTK1, GSTM1, GSTM3, GSTO1, GSTP1, GTF2I, H1-2, H1-5, H2AC17, H2BC17, H2BC18, H3C12, H4C16, HADH, HADHA, HADHB, HAGH, HARS1, HDGF, HDHD5, HDLBP, HEBP1, HECTD3, HEPH, HEXA, HEXB, HIBADH, HID1, HIP1R, HK2, HKDC1, HLA-A, HLA-B, HLA-C, HLA-DRB1, HMGA1, HMGB1, HMGB2, HMGCL, HMGCS1, HMGN1, HMGXB3, HMOX1, HNRNPA0, HNRNPA1, HNRNPA2B1, HNRNPA3, HNRNPC, HNRNPD, HNRNPDL, HNRNPF, HNRNPH1, HNRNPH2, HNRNPH3, HNRNPK, HNRNPL, HNRNPM, HNRNPR, HNRNPU, HNRNPUL1, HNRNPUL2, HOOK2, HP1BP3, HPCAL1, HPGD, HPRT1, HSD17B10, HSD17B11, HSD17B12, HSD17B2, HSD17B4, HSDL2, HSP90AA1, HSP90AB1, HSP90B1, HSPA1A, HSPA4, HSPA5, HSPA8, HSPA9, HSPB1, HSPD1, HSPE1, HSPH1, HTATIP2, HUWE1, HYOU1, IARS1, IARS2, IDE, IDH1, IDH2, IDH3A, IDH3B, IDI1, IGF2BP2, IGF2R, IGFBP2, IL1RN, ILF2, ILF3, IMMT, IMPA1, IMPDH2, INF2, IPO5, IQGAP1, IQGAP2, IRGQ, IST1, ITGA2, ITGA6, ITGB1, ITGB4, ITLN1, ITPA, ITPR3, ITSN1, IVD, JUP, KARS1, KHSRP, KIAA2013, KIF13B, KIF5B, KLC4, KPNA4, KPNB1, KRT1, KRT10, KRT18, KRT19, KRT20, KRT6B, KRT7, KRT8, KRT82, KRT9, KTN1, L2HGDH, LACTB2, LAD1, LAMP1, LAMTOR2, LAP3, LARS1, LASP1, LBR, LDHA, LDHB, LETM1, LGALS3, LGALS3BP, LGALS4, LIMA1, LIN7C, LLGL2, LMAN1, LMNA, LMNB1, LMNB2, LMO7, LNPK, LOC102724023, LONP1, LPP, LRBA, LRP1, LRPAP1, LRPPRC, LRRC47, LRRC59, LRRFIP1, LRRFIP2, LSM6, LSM8, LSR, LSS, LTA4H, LTF, LUC7L2, LYN, LYPLA2, LYZ, LZIC, M6PR, MACF1, MACROH2A1, MAN2A1, MAOA, MAOB, MAP2K2, MAP2K3, MAP4, MAP7, MAPK13, MAPK3, MAPRE1, MARCKS, MARCKSL1, MARK2, MARS1, MAT2A, MAT2B, MATR3, MAVS, MBOAT7, MCCC1, MCCC2, MCM7, MCTS1, MCU, MDH1, MDH2, ME1, ME2, MEP1A, MESD, METAP2, MGAM2, MIF, MISP, MKKS, MLEC, MME, MMS19, MMUT, MOB1B, MOGS, MPI, MPST, MRPL14, MRPL37, MRPS22, MRPS27, MRPS34, MRPS7, MTA2, MTCH2, MTDH, MTHFD1, MTREX, MTTP, MTX2, MUC1, MUC13, MUC17, MUC2, MUC6, MVD, MVK, MVP, MYH10, MYH14, MYH9, MYL12B, MYL6, MYO18A, MYO1A, MYO1C, MYO1D, MYO1F, MYO6, MYO7B, MYOF, NAA25, NAGA, NAMPT, NANS, NAP1L4, NAPA, NAPG, NAPRT, NARS1, NASP, NCEH1, NCKAP1, NCLN, NDRG1, NDUFA10, NDUFA13, NDUFA7, NDUFB10, NDUFC2, NDUFS1, NDUFS2, NDUFV1, NFKB1, NHERF1, NHSL3, NIBAN2, NIPSNAP1, NIT2, NME1, NME2, NME3, NNT, NOMO1, NONO, NOP2, NOP56, NOP58, NPC2, NPEPPS, NPM1, NPTN, NQO1, NSDHL, NSF, NSFL1C, NUBP1, NUCB1, NUCB2, NUCKS1, NUCLEOLIN, NUDC, NUDCD1, NUDCD2, NUDT21, NUDT5, NUMA1, NUP54, NUTF2, OAT, OCIAD1, OCIAD2, OCLN, OGDH, OLA1, OLFM4, OPA1, OSBP, OSGEP, OTC, OTUB1, OXCT1, P4HA1, P4HA2, P4HB, PA2G4, PABPC1, PABPN1, PACSIN2, PAFAH1B1, PAICS, PAK2, PALLD, PAPSS2, PARK7, PARP1, PARP4, PBDC1, PCBP1, PCBP2, PCCA, PCK1, PCK2, PCMT1, PCNA, PCNP, PCYOX1, PDAP1, PDCD10, PDCD4, PDCD6, PDCD6IP, PDHA1, PDHB, PDIA3, PDIA4, PDIA6, PDLIM1, PDLIM2, PDLIM5, PDS5A, PDXDC1, PDXK, PEBP1, PEPD, PEX11B, PEX14, PFAS, PFDN6, PFKFB2, PFKL, PFKP, PFN1, PGAM1, PGD, PGK1, PGLS, PGM1, PGM2, PGM3, PGRMC1, PGRMC2, PHB1, PHB2, PHGDH, PICALM, PIGR, PITPNB, PITRM1, PKM, PKP2, PKP3, PLBD1, PLCB3, PLEC, PLIN3, PLOD1, PLOD2, PLPBP, PLS1, PLS3, PLXNB2, PML, PMM2, PMPCA, PNP, PNPO, POF1B, POLE, PON2, POR, PPA1, PPA2, PPCS, PPIA, PPIB, PPIL1, PPL, PPP1CB, PPP1R2, PPP1R7, PPP2CA, PPP2R1A, PPP2R2A, PPP3CA, PRDX1, PRDX2, PRDX3, PRDX4, PRDX5, PRDX6, PREP, PRKACA, PRKAG1, PRKAR2A, PRKCSH, PRKDC, PRMT5, PRPF19, PRPF4, PRPF6, PRPF8, PRPS1, PRPSAP2, PRR15, PRRC2C, PRXL2A, PRXL2B, PSAP, PSAT1, PSMA1, PSMA2, PSMA3, PSMA4, PSMA5, PSMA6, PSMA7, PSMB1, PSMB2, PSMB4, PSMB5, PSMB6, PSMB7, PSMB8, PSMC1, PSMC2, PSMC3, PSMC4, PSMC5, PSMC6, PSMD1, PSMD10, PSMD11, PSMD12, PSMD13, PSMD2, PSMD3, PSMD4, PSMD5, PSMD6, PSMD7, PSMD9, PSME1, PSME2, PSPC1, PSPH, PTBP1, PTGES3, PTGR1, PTP4A2, PTPN11, PTPRF, PXN, PYCARD, PYCR1, PYGB, PYM1, QARS1, QDPR, RAB10, RAB11B, RAB18, RAB1B, RAB21, RAB27B, RAB35, RAB6A, RAB7A, RAC1, RACK1, RAD23B, RALB, RALY, RAN, RANBP2, RANGAP1, RAP1B, RAP2C, RAPH1, RARS1, RBBP7, RBM14, RBM25, RBM4, RBM47, RBM8A, RBMX, RBP2, RCC1, RCC2, RCN1, REEP6, REG4, RETSAT, RHOC, RHOF, RHOG, RIDA, RMDN1, RNASE1, RNASET2, RNF213, RNH1, RNPEP, ROCK2, RPIA, RPL10, RPL10A, RPL12, RPL13, RPL13A, RPL14, RPL15, RPL17, RPL18, RPL18A, RPL19, RPL22, RPL23, RPL23A, RPL24, RPL26, RPL27, RPL27A, RPL28, RPL3, RPL30, RPL31, RPL32, RPL34, RPL35, RPL35A, RPL36, RPL36A, RPL38, RPL4, RPL5, RPL6, RPL7, RPL7A, RPL8, RPLP0, RPLP2, RPN1, RPN2, RPS10, RPS11, RPS12, RPS13, RPS14, RPS15A, RPS16, RPS17, RPS18, RPS19, RPS2, RPS20, RPS21, RPS23, RPS25, RPS26, RPS27A, RPS27L, RPS3, RPS3A, RPS4X, RPS5, RPS6, RPS6KA1, RPS7, RPS8, RPS9, RPSA2, RRBP1, RSL1D1, RTCB, RTN4, RTRAF, RUVBL1, RUVBL2, S100A10, S100A11, S100A14, S100A16, S100A4, S100A6, SACK1H, SACM1L, SAE1, SAFB, SAMM50, SAP18, SAR1B, SARS1, SBDS, SCARB2, SCFD1, SCIN, SCP2, SCRIB, SCRN1, SCYL1, SDHA, SDHB, SEC13, SEC16A, SEC22B, SEC23A, SEC23IP, SEC24C, SEC31A, SEC61A1, SEC61B, SELENBP1, SEPTIN11, SEPTIN2, SEPTIN7, SEPTIN8, SEPTIN9, SERBP1, SERPINB1, SERPINB5, SERPINB6, SERPINB9, SERPINH1, SET, SF3A1, SF3A3, SF3B1, SF3B2, SF3B3, SFN, SFPQ, SFXN1, SFXN3, SGPL1, SGTA, SH3BGRL2, SH3GL1, SH3GLB1, SH3GLB2, SHMT1, SHMT2, SHPK, SHROOM3, SI, SIAE, SKP1, SLAIN2, SLC12A2, SLC16A1, SLC16A3, SLC25A1, SLC25A10, SLC25A13, SLC25A24, SLC25A3, SLC25A5, SLC2A1, SLC3A2, SLC4A4, SLC5A1, SLC67A1, SLC6A8, SLC9A1, SLIRP, SLK, SMC3, SMIM24, SMPDL3A, SMPDL3B, SND1, SNRNP200, SNRNP70, SNRPA1, SNRPB, SNRPB2, SNRPD2, SNW1, SNX1, SNX12, SNX2, SNX5, SNX6, SOD1, SORD, SORL1, SPAG9, SPEN, SPINT1, SPTAN1, SPTBN1, SPTLC1, SQOR, SRC, SRI, SRP14, SRP68, SRP72, SRP9, SRPRB, SRRM2, SRRT, SRSF1, SRSF11, SRSF2, SRSF5, SRSF9, SSB, SSBP1, SSH3, SSR1, ST13, STARD10, STAT3, STAU1, STBD1, STIM1, STIP1, STK24, STK39, STOML2, STRAP, STT3B, STX12, STX3, STX4, STX7, STXBP2, STXBP3, SUCLA2, SUCLG1, SUCLG2, SUGT1, SULT1A3, SULT1C2, SULT2A1, SUPT16H, SURF4, SWAP70, SYAP1, SYNCRIP, SYNE1, SYNE2, SYNJ2BP, SYPL1, TACSTD2, TAGLN2, TALDO1, TARS1, TBC1D8B, TBCA, TBCB, TBL2, TCEA1, TCOF1, TCP1, TECR, TES, TEX14, TF, TFAM, TFF2, TFF3, TFG, TFRC, TGM2, THEM6, THRAP3, TIMM44, TJP1, TJP2, TKFC, TKT, TLN1, TM7SF2, TM9SF2, TM9SF3, TMED10, TMED2, TMED5, TMED9, TMF1, TMOD3, TMPO, TMT1B, TMX1, TNIK, TOM1, TOMM5, TOMM70, TOP1, TOR1AIP2, TP53I3, TPD52, TPD52L2, TPI1, TPM1, TPM3, TPM4, TPMT, TPP2, TPR, TRA2B, TRAM1, TRAP1, TRIM16, TRIM25, TRIM28, TRIP11, TRIR, TSG101, TSPAN8, TST, TTC38, TTLL12, TTN, TUBA1B, TUBA4A, TUBB, TUBB4B, TUFM, TWF1, TWF2, TXN, TXNDC17, TXNDC5, TXNL1, TXNRD1, U2SURP, UBA1, UBA2, UBA6, UBAP2L, UBE2K, UBE2L3, UBE2N, UBE2V2, UBL4A, UBR4, UBXN1, UCHL3, UFL1, UGDH, UGGT1, UGP2, UGT1A1, UGT2B17, UMPS, UPF1, UQCRB, UQCRC1, UQCRC2, UQCRFS1, UQCRH, UQCRQ, USH1C, USO1, USP14, USP15, USP5, VAPB, VARS1, VASP, VAT1, VCL, VCP, VDAC1, VDAC2, VDAC3, VIL1, VILL, VNN1, VPS26A, VPS28, VPS29, VPS35, VPS37B, VPS4B, VSNL1, VTA1, VWA5A, WASF2, WASL, WDR1, WFS1, WIPF2, XPNPEP1, XRCC5, XRCC6, YARS1, YBX1, YWHAB, YWHAE, YWHAH, YWHAQ, YWHAZ, ZC3H18, ZG16, ZMPSTE24, ZYX
